Paper: PMC8297977
Source: Rummagene, which extracts columns of genes from supplementary tables. Genes are given as human symbols even where the study used another organism, and not in the table's order.

Column: Table_2.xlsx-Sheet1-Table_S2_Pairs_of_transcription_factors_and_miRNAs
Caption: Click here for additional data file
Genes (24): FOXO1, FOS, ARID3A, E2F1, KLF11, RFX5, EGR2, KLF4, MAFF, FOXM1, ATF3, ESR1, BHLHE40, TCF21, EGR1, HEY1, MYBL2, TF, JUN, JUNB, CEBPD, NR4A1, BACH2, EBF1

Column: Table_4.xlsx-Sheet1-Unnamed_1
Caption: target 592 up-regulated genes, and seven up-regulated miRNAs could target 481 down-regulated genes ( **Table S3**)  Click here for additional data file
Genes (203): SOCS7, TRIM16, FLVCR1, ARHGEF11, PDGFB, ITGA2, BIRC5, PCDH17, CCDC170, HEY1, FANCA, FOXM1, TSPAN8, NELFE, CENPF, RTL10, RAB3A, PCLAF, SATB2, TXNRD1, KIFC1, ADGRL1, PEA15, NOL3, DNMT3A, USP49, RAB3B, FOXK1, SHC1, CDKN2B, PAX8, FBXL18, HMGA1, CDH11, DSN1, STC2, CDK16, PLAU, PLXNA3, ECT2, SHARPIN, MECOM, FBXO32, SNRPE, TMSB10, DKK3, ZWINT, ZSWIM5, TRIM11, PDGFRB, ILF2, UBE2C, LIN9, GLS, TCF19, UBQLN4, FUT1, MMS22L, TMED3, CDH13, PBK, MYBL2, MCAM, FASN, PYGO2, MAP3K9, MAP2, DAPK2, GBA1, THY1, CCNB2, SNCG, RRM2, RASL12, SMC2, RFC3, FAT1, DTYMK, CDCA5, SEMA3F, STMN1, TFRC, KLF13, PSPH, B9D1, LOXL2, BAK1, SPARC, ACSL4, NCAPG, PPM1F, CD109, CHEK1, CTSA, BARD1, ZNF687, EBF1, KITLG, KIF11, PTPN14, MMP14, CCNB1, PRKAA2, RHOBTB2, RBL1, ATAD2, NUSAP1, NFATC4, ANXA2, EGLN3, ARID3A, GOLM1, S100A1, FANCD2, GOLPH3L, ABCC4, LPL, PIGU, MFGE8, IQGAP3, SMOC2, TPM2, FGF13, SQSTM1, PKM, HES6, ST6GALNAC4, ADGRG1, APC2, SPC24, DBN1, SRXN1, CDKN2A, NSD2, CDC6, ANGPT1, PLCB1, FLNC, GTF2IRD1, SFN, MRAS, LAPTM4B, EPHB2, LZTS1, CCNF, GINS2, CDK1, KAT2A, UBAP2L, WDR76, NCAPG2, PHF19, PRR11, MUC13, TONSL, PLXNC1, SEMA3B, CCNA2, UBE2S, EZH2, ZKSCAN3, BIRC3, CHRM3, RNF43, CKS1B, LIMK1, UBD, EHD2, IKBKG, MAPT, PHLDA3, RACGAP1, HDAC11, CBFA2T2, PTP4A3, ETV4, OSGIN1, CCND2, IGF2BP2, ZNF703, RECQL4, RAB6B, STC1, IRAK1, CMTM4, CD34, PIK3R3, MGAT5, EIF5A2, MCM4, PRC1, SACK1H, SOX4, PIAS3, EHMT2, B3GNT3, BRIP1, SRC, SPON2, AURKA, CKAP2, H2AZ1, SOX12

Column: Table_3.xlsx-Sheet1-Unnamed_1
Caption: disorders of 93 mature miRNAs (r >0.2, p <0.05) ( Figures 1D, E and **Table S2**)  Click here for additional data file
Genes (1069): TMEM198, TESC, RFC3, SPC24, MICB, SLC38A2, MOGAT2, SEMA3G, MAT1A, PARM1, FRMD6, ATP6V1C1, ADRA1A, PODXL, TMEM201, CD200, FASN, GBP2, PRR18, CKS1B, DNMT3A, GJB2, PRIM2, PSRC1, ANKS6, PLCD3, SOX4, IL33, GSTZ1, CYP1A2, GNB1L, IQGAP3, CDCA5, BIRC5, EGLN3, RGS5, ANKRD29, IL3RA, PNPLA7, PFKFB2, CENPU, GNE, TMEM82, ADM2, ABCC5, SRXN1, TCF19, PLGLB1, XRCC3, TJP2, PTP4A3, YPEL2, CRACR2B, C1RL, CYB561D1, CCNF, ALDH6A1, TYMS, FOS, RAP2A, SLC39A10, KDM8, NCAPG, DTX1, PELI2, RASL12, GC, ZBTB21, HES4, S100A1, CDK16, HS3ST3B1, TMEM220, RBL1, COL21A1, JUNB, SLC25A25, CHST1, COL4A2, CEP41, BGN, ENAH, YEATS2, EPHB1, MYBL2, SOX6, CFAP251, DCN, ARHGAP10, SPATA6L, ZFAND5, LYVE1, CYP39A1, FOXO1, ZNF468, CD109, MCC, UCK2, SHISA4, ZNF251, COL5A3, CYP8B1, MAN1C1, BCAT1, FANCG, NDRG2, RNF157, SNCG, ADGRG6, FGL2, MRAS, PLSCR4, TBX15, DHX34, GTF2IRD1, SORT1, ZSCAN2, CFI, PIR, DUSP5, MRO, ARHGAP11A, SLC38A12, CD1D, ACAD11, ACADL, MLIP, MPP7, ITGA11, C1QTNF6, PLIN1, ABCC1, ZFP1, SAA2, SLC36A1, GINS3, ACVR1C, FCGR2B, POLA2, GCGR, EFNA4, GJA5, TKFC, MCHR1, FAAP24, KMT5C, SCAMP5, SMOC2, CENPF, SSC4D, PSPH, GAREM1, ATF3, F13A1, ILDR2, ASPH, SOCS2, GALNT10, COXFA4L2, CSF3R, ECT2, TEAD2, MEX3A, LZTS1, DMGDH, FLNC, PGM1, VAMP1, SLC16A2, CCL4, TTPA, TOMM40L, SLC41A1, TMEM132A, SLC22A1, CD226, RHNO1, SLC16A4, CTSA, IL1RN, FTCD, SPRYD4, FREM2, ROBO1, ZNF213, RAB3B, SIGLEC10, ECM1, CD244, PDGFB, ACADS, KLF4, ABCC9, TLCD1, MTHFD1L, COLEC10, ST3GAL6, ATAD2, TAGAP, PDGFRA, SLC25A12, HGH1, SULT2A1, ADAM15, CD180, SANBR, INHBC, FAM13A, STARD5, LAPTM4B, ADH6, SLC25A47, GNMT, SCIMP, NAXE, MMP14, AGTR1, INS-IGF2, SLC26A2, SATB1, BMPER, P4HA2, TONSL, APOF, SRGAP1, AXL, PHF19, RAB6B, HOGA1, SLC8A1, SPIRE2, SHARPIN, DHODH, EZH2, EGR3, CDKN2B, ZNF687, NFKBIZ, SERPINA11, ID2, RBMS3, IDUA, MRC1, KCNJ5, SLC10A1, APC2, NCAM1, PANK1, LIMK1, FGA, SERPINB9, RHBDF2, GNAZ, TMIGD3, GRIN2B, NOL12, SAMSN1, MAP2, TAT, MBL2, KIF2C, RNF152, GPIHBP1, ABAT, VMO1, IRF8, ZNF581, APOL1, SLC13A5, KLF6, MSTO1, CYP4V2, SRD5A2, NEU1, RCL1, CMTM4, SPATS2, NSUN6, AGXT2, NECAB3, PRDM15, MPV17, C9, NUSAP1, FGB, RRM2, MROH1, CLN3, SLC9A9, CREB3L4, G6PC1, RECQL4, OSGIN1, IL1B, TENT5A, COMT, RTN4RL2, SMG5, VNN1, FOXP2, PCBP4, CPEB3, C1orf35, SLC50A1, TLCD5, SLC45A4, IGF2BP2, ADK, TLCD4, RBP7, IRAK1, COMMD5, SLC19A3, SNX22, SLC27A5, MCM8, CDK1, BBOX1, TFPI2, INMT, BICDL1, AURKA, SDC4, TSPAN15, CDKN2A, MFAP4, MPZ, MFSD2A, CPLX1, CDC6, B9D1, ASPA, SIGLEC7, IDNK, BAK1, BHLHE40, BICD1, TNFRSF25, PTPN14, IKBKG, ZNF71, SHBG, ANLN, SRGAP3, IYD, VPS45, ITGA6, OLFML2A, ALDH1A3, TK1, FBXL18, LONRF1, MYO19, RSAD2, IQCE, H2AZ1, ITGA2, DNASE1, JCAD, EVA1A, PTH1R, SAMD11, ADGRG1, CD34, GCH1, PROZ, IGFBP3, ZNF580, SRC, AIF1L, ECHS1, TRAF5, MAP3K9, SFN, SPON2, CILP, TTC9, NHSL3, CLEC1B, TOP6BL, RDH16, SLCO2A1, ZNF83, GLYATL1, GPSM2, UBD, CDC37L1, GADD45G, VPS72, C1orf162, LILRB1, SQSTM1, MT1F, SUCO, BARD1, PLCXD3, PPM1F, LDHD, JDP2, RND3, NRG1, DUSP1, LRRC14, CPAP, CD69, PYGB, CLCN2, GPHN, NPY1R, GPM6A, SMIM29, SOX12, GRAMD1A, ANGPT1, CHN1, GNAO1, SLC28A1, DNA2, NIPAL1, PLXNC1, ZNF696, VSTM4, COL4A1, SCNM1, CCNB2, NSMCE2, RAC3, NCKAP5, PIEZO2, PLIN2, RETREG1, ST6GALNAC4, KMO, P3H4, DBH, ZNF605, OLFML3, ENTPD2, MSRA, ACSL4, IL1RAP, IVD, ZC3H3, P2RY8, FLAD1, ASRGL1, RTN2, SLC6A8, PAMR1, ZC2HC1C, P3H2, UNKL, PYCR3, CCDC71L, GHR, SLC6A9, DBN1, RTN4RL1, NR3C2, TKT, SYNGR1, ATP11C, PBK, SLC7A8, HSD17B13, RNF43, C1QTNF3, WDHD1, SLC52A2, PNP, GDF2, FLVCR1, ADCY6, KAT2A, DPT, SERPINA10, LRRC37A3, ZNF219, SERPINF2, AGPAT2, A4GALT, MRPS21, CCDC3, CYP4A22, ZNF341, EPHB2, ADGRL1, FANCC, P2RY13, C21orf91, RFX5, ASF1B, CREB3L3, F9, ATOH8, SPECC1, PDGFRB, KIF11, QRICH2, CENPO, CDH19, AVPR1A, TMSB10, NCOA7, FCN2, PLCB1, KIFC1, LPCAT1, UBQLN4, MAPK11, APOA5, PAX8, MPPED1, SACK1H, RNF24, COL8A1, NR4A3, CACNA1C, DAPK2, UNC119B, MPEG1, ANKRD52, OGDHL, TTC13, FBLIM1, TRPV4, FETUB, PEA15, NR1I2, CCR1, SH3PXD2B, PRX, TMPRSS2, ACACB, TNFRSF11B, FCGR3A, ALB, MAP1B, SIPA1L3, MFGE8, CLEC4G, FOSB, TBC1D16, PPP1R3B, EXPH5, CP, ARK2C, STC2, TTYH3, PHLDA1, BDKRB2, SBF1, DSTYK, GLS2, SCP2, AKR1D1, H2AX, FUT1, GNA14, SPP2, KCNN2, WEE1, KCNJ15, RAB3A, ARID3A, KCTD7, PLVAP, EFHD1, PCDH9, NCAPG2, LAMA4, TXNRD1, SMARCD3, COLEC11, HSD11B2, WDR76, SORL1, MCM4, PLA2G4C, PTGS2, XK, ESR1, TTC39A, WSCD1, KNTC1, KCND3, MFAP3L, GNPNAT1, JCHAIN, TMEM154, CCDC102B, SLC5A1, CUL7, OSBPL3, CCDC28B, SIGLEC1, PDE2A, B3GNT3, UBAP2L, ACAT1, CFHR3, PLG, SOCS3, CHEK1, MFSD6, AGL, PACC1, SLC35D1, GLYAT, RMI2, TMEM79, CCDC170, CETP, C1QC, CENPL, TFRC, SEMA3F, LRG1, CMTM6, RNF125, CNKSR2, ZNF775, EPHA2, DIPK2B, BCHE, FAM53B, NECTIN1, GLMP, SPDL1, KCTD1, FRMD3, CXCL12, PIGC, TSPAN8, DSN1, PALM2AKAP2, PBLD, VSIG4, CDT1, LDLR, GADD45B, SFRP5, PAQR4, NCAPD2, SEMA7A, GPSM1, MBNL2, CDIN1, CDH11, SULT1E1, BHMT, PXDC1, THBD, CHD3, C4orf46, SERPINB8, UROC1, KBTBD11, IGSF3, PITPNM3, GAS1, QTGAL, HABP2, IER2, ANTXR2, RACGAP1, GJC1, KCTD17, TDO2, ERRFI1, ARHGEF26, ZFP36, C1R, GAS2L3, PRR11, C9orf72, SEMA4F, SLC7A6, ALDOB, ACSM1, MMS22L, MAP2K3, C7, DTYMK, PEX11G, ID1, SCML4, ACKR5, HDAC11, NPNT, OASL, DCUN1D3, AACS, ZKSCAN3, CD300A, WNT11, CRIP3, TCF21, IGF1, STEAP3, DUSP6, CDCA8, SPART, PLPPR2, CCND2, RAB11FIP4, AQP7, BACH2, SLC39A5, PIM1, KLF10, RCAN1, BCO2, NTAQ1, PLAU, ATF5, CHRM3, CRP, CYP2B6, NRIP2, ABLIM2, OXLD1, CBFA2T3, CAMK4, USP49, NOL3, SAMD5, B3GNT5, ST6GAL2, ZNF431, SLC51B, PFKFB4, TPPP2, TRIM11, JPT1, MASP1, CSAD, CPN2, LMOD1, ERLIN1, FXN, BRIP1, GPATCH4, CDH13, CYP3A4, SYDE2, UBE2C, FAM50A, LIFR, ADRA2B, MECOM, CBS, GOLPH3L, FAM53A, GPD1, LRAT, CLDN15, ZFP41, VPS28, EHD3, MMP19, CYP4F2, LILRA2, NKX3-1, JRK, RIPOR3, SEMA3B, PLXNA1, PCK2, GLS, PIK3R3, CCNA2, CXCL14, PIGU, EPB41L4B, SGK1, THBS1, THEMIS2, MGAT5, EDNRB, SLC39A14, FOXK1, FIGNL1, STC1, C12orf75, SPARC, PDZK1IP1, DAGLA, NAT14, TIGD5, MMRN1, NFAM1, SCN4B, SNTA1, SERPINE1, PLGLB2, PKM, RTL10, NSD2, FGD1, MAPK12, KCNN3, LMNB2, KLKB1, RGS4, KITLG, PPARGC1A, LHX2, BIRC3, MTCL2, PHPT1, RNF180, SLC9D1, ZNF532, SEMA6C, N4BP2L1, SRD5A1, HSPA12A, AZGP1, CA5B, MANEAL, FOXM1, PRAM1, CDCA4, PAQR5, CAP2, FANCD2, CISH, DPF3, CEBPD, PGP, PDCD1LG2, TNFRSF4, CAMK2B, TMEM81, HMGA1, FGF13, CD302, DTNA, KLHL23, FLRT2, NCAPH, FEZ1, ZBED8, RPL22L1, PYGO2, ACSL1, ACADSB, SOCS7, NFATC4, SFRP1, TMEM164, ZWINT, MUC13, MPZL1, MS4A6A, SCML2, ZNF692, RHOB, TMEM106C, KIF21B, MYRF, C8orf33, TMED3, BDH2, ADH4, SMPD3, TRIB1, TBXA2R, ABCC4, EHMT2, PDE7B, A1BG, CHML, GNAL, GABRE, CPED1, CLIC5, SSR2, INCENP, CLEC4M, CD4, CCBE1, FANCE, ARHGEF37, ALPL, IRAG1, PEMT, FAM222A, DLC1, PLAC8, PCLAF, RASGRF2, CCL4L2, SMC2, SLAIN1, SLC26A6, HES6, H2BC21, SLA, DKK3, RHOBTB2, MCAM, UBE2S, SLC1A3, LINGO1, SLC17A2, STMN1, MAFG, SLC38A4, AR, SPSB2, ZNF28, MAN1A1, GINS2, FGL1, LPL, NR0B2, WHRN, SLC9B2, HMGCL, MDGA1, CACNB3, SYTL5, THRSP, ALPK3, CYP4A11, SAMD12, ILF2, CCNB1, PLXDC1, C1orf198, RPS6KL1, MAFF, ZFP36L1, HGF, PIK3C2B, PCDH17, HEY1, NAMPT, GOLM1, S100A8, NGFR, ETV4, FOLH1, MXD3, MAP2K1, SDF2L1, PRC1, MCL1, SNRPE, DERL3, SATB2, CDC7, NUGGC, ADH1B, GPD1L, MCM5, INKA2, RASGEF1B, PRUNE2, LOXL2, CYP3A7, MYC, AP5Z1, KDM6B, CENPH, CUEDC1, MTHFD1, CGREF1, SHPK, SP5, GBA1, NQO1, FANCA, NELFE, SEMA5B, SLC16A5, KLF13, STEAP4, BMP5, SGMS2, MS4A7, STX11, ADAMTSL2, MKI67, IL7R, NAT9, TRIM16, HK3, PTGIS, SELENOM, FAT1, CENPP, AGPAT4, THY1, MCM6, EBF1, PHLDA3, HEYL, EGR2, ZNF618, JAG2, SRGN, ANGPT2, ACSM5, PIAS3, ABCB9, CD248, MAPT, RHPN1, CKAP2, DNAJC12, ZG16, IL18R1, SHC1, ZDBF2, BSN, EHD2, FBXO32, GLOD5, EIF5A2, ARHGEF11, ABHD6, ZSWIM5, CBFA2T2, LIN9, ADRA1B, GINS1, GRAMD1C, GPR65, NAAA, NIPAL2, PON1, POC1A, CNIH4, TSPAN7, FBLN7, SLCO4C1, PLXNA3, CTNNA3, CCL3, LRP12, DLL4, LIPG, TPM2, KHK, DBNDD1, ANXA2, LAMC1, CA12, STXBP6, TEK, ARMC9, TMEM120B, SLC46A3, TTF2, FAM180A, CSPG4, PRKAA2, TSLP, DUSP10, ADAMTS1, CSRNP1, ZNF703, SMG9, C6, SERTAD1, WFS1

Column: Table_5.xlsx-Sheet1-Unnamed_1
Caption: in Focal adhesion, Rap1, Endocrine resistance, VEGF and other pathways ( Figure 4A and **Table S4**)  Click here for additional data file
Genes (190): DCN, IDNK, IRF8, TRPV4, SLC16A2, FOXP2, PLG, CPED1, DTX1, PDGFRA, PON1, VSIG4, CBFA2T3, NR0B2, ALB, ID1, ERRFI1, ATOH8, CXCL14, GDF2, TJP2, CPEB3, GNAO1, SERTAD1, N4BP2L1, LIFR, RETREG1, BCO2, SOCS3, RBMS3, FLRT2, CCL3, TCF21, RHOB, SLC9A9, EGR3, ANTXR2, ESR1, CISH, SOCS2, TAT, KCNN2, ATF5, AR, DLC1, BCHE, GADD45B, MCC, LRG1, MT1F, IL7R, INS-IGF2, JDP2, SAMSN1, PRAM1, ACVR1C, CFAP251, KDM6B, MAP2K3, ACADL, SFRP1, AQP7, ATF3, PTGS2, NAMPT, PPARGC1A, RNF180, MAP2K1, MYC, ARHGAP10, GNMT, WNT11, SLC10A1, CD1D, THBS1, P3H2, FOXO1, KBTBD11, CYP3A4, CTNNA3, IGFBP3, NR3C2, IL33, FRMD6, CD4, MFSD2A, MRO, AZGP1, LYVE1, CXCL12, FOS, AXL, GPD1, HK3, MMRN1, FTCD, ADAMTS1, MBL2, PNP, DUSP10, DUSP6, TSLP, SLC5A1, FGL2, S100A8, PIM1, RGS4, LHX2, TSPAN7, PRUNE2, TFPI2, PCDH9, DMGDH, GLS2, NKX3-1, CEBPD, KDM8, ZFP36L1, TMIGD3, SPP2, CLEC1B, GAS1, SMPD3, DBH, SULT1E1, TDO2, TRIB1, SLC28A1, DUSP5, NDRG2, GNA14, BHLHE40, KLF10, NR4A3, EPHA2, HGF, AGL, PBLD, RND3, EDNRB, JUNB, BACH2, GJB2, BMP5, STX11, ID2, CRP, SGK1, PAMR1, MAFF, GHR, CYP4V2, LDLR, IGF1, EPHB1, WEE1, SHBG, TNFRSF11B, MAT1A, STEAP3, THEMIS2, MCL1, CLEC4M, DUSP1, SERPINE1, EHD3, MAN1C1, HSD17B13, SOX6, ACSL1, KLF4, PLIN1, MBNL2, TMPRSS2, NGFR, AGTR1, KLF6, EGR2, CCBE1, NRG1, PHLDA1, CD300A, FGA, PGM1, SATB1, KHK, CSF3R, FGL1, ZFP36, GPR65
